Paper: PMC8299121
Gene lists read by software from the paper's tables and supplementary files (Rummagene). Names were converted to human gene symbols, whatever the organism studied; row order is not kept.

Column: fgene-12-676497.nxml--Gene
Caption: the right-sided colon carcinoma tissues, there was one TP53 mutation (NM_000546: exon8: c.821T>G: p.V274G) (**Table 1**)  Genetic alterations detected in the patient's tumor tissuesTP53ATRXCHEK1EPHA7FBXW7INHBAINPPL1NOTCH1POLD1PRKAR1ARB1TET1CCND1FGF19FGF3FGF4ATMATRCARD11CARM1GRM3PRDM14PIK3CAPTENAPCARID5BLATS2NCOR1PALB2
Genes (29): CARM1, ATM, TET1, INHBA, APC, FGF3, CARD11, POLD1, NOTCH1, LATS2, GRM3, EPHA7, FGF4, INPPL1, PTEN, FGF19, TP53, RB1, ARID5B, PIK3CA, PALB2, PRDM14, CHEK1, PRKAR1A, CCND1, ATR, FBXW7, NCOR1, ATRX
